Paper: PMC5518537
Gene lists read by software from the paper's tables and supplementary files (Rummagene). Names were converted to human gene symbols, whatever the organism studied; row order is not kept.

Column: bsr-37-bsr20170650.nxml--STAT
Caption: investigated the correlation with pathological grades (Table 1), clinical stages (Table 2), TP53 mutation (**Table 3**)  Correlation of STAT genes expression level with OS in ovarian cancer patients with different TP53 mutation statusSTAT1STAT2STAT3STAT4STAT5aSTAT5bSTAT6
Genes (5): STAT3, STAT4, STAT6, STAT2, STAT1
